Source: Rummagene, which extracts columns of genes from supplementary tables. Genes are given as human symbols even where the study used another organism, and not in the table's order.

Genes (51): A1BG ACTR6 ANAPC4 CAPZA2 CCND1 CDH17 CDK1 CENPQ COMMD10 COPS2 CPE DCN DKK1 DPM1 FOXF1 GEMIN2 GNLY HAT1 HSP90AA1 ID1 ITGAD KATNBL1 LCP1 LDHB LRG1 LUM MEST MIX23 MRPL1 MRPL47 MRPL50 MYC ORC4 PIP5K1B PSMA3 PSMA4 PSMC6 RLIG1 RND3 RPF2 RPS24 RSL24D1 RTN4RL2 SCFD1 SESN3 TMEM126A TMEM126B TTC33 TVP23B TXNDC9 WDR12
Column: 41419_2019_1335_MOESM2_ESM.docx-0-ID
Caption: there were another 64 differentially expressed RNA sequences in LV-ZFP57 SUM1315 cells (Supplementary file **2**)  Data of RNA sequences

Paper: PMC6382817
